Paper: PMC5799773
Source: Rummagene, which extracts columns of genes from supplementary tables. Genes are given as human symbols even where the study used another organism, and not in the table's order.

Column: onc2017324x10.xlsx-Pearson_Correlation_GBM-Unnamed_0
Caption: Click here for additional data file
Genes (38): ATF3, DIRAS2, DMC1, FSHB, FSHR, GSX1, HGF, ING5, ITGA4, ITGB1, KLF4, KSR2, LAMA5, LEP, MAPK8IP1, MC1R, MKNK1, MMP2, MYC, MYT1, NES, NEUROD1, NEUROG2, NR5A1, NTF4, NTRK1, OLIG2, PIK3CD, PIK3CG, POU5F1, PROM1, RAF1, RASGRF2, SOX2, SPO11, SYCP1, SYCP3, THRB
